Paper: PMC11302984
Gene lists read by software from the paper's tables and supplementary files (Rummagene). Names were converted to human gene symbols, whatever the organism studied; row order is not kept.

Column: elife-91345-supp1.xlsx-Sheet1-Target_Gene_Symbol; elife-91345-supp1.xlsx-Sheet1-Ensembl_Gene_ID; elife-91345-supp2.xlsx-Lipid_Classes_Summary-Target_Gene_Symbol; elife-91345-supp2.xlsx-Lipid_Classes_Percentages-Target_Gene_Symbol; elife-91345-supp2.xlsx-Lipid_Species_Amounts-TargetGeneSymbol
Genes (90): MOSPD2 C2CD2 PITPNB OSBPL7 GLTP TEX2 HSD17B4 SEC14L1 OSBPL3 OSBP PTPN9 OSBPL10 RLBP1 HSDL2 VPS13A CERT1 PITPNC1 SEC14L6 C2CD2L PITPNM2 OSBPL6 OSBPL1A GDAP2 PITPNM3 KIAA1755 SCP2D1 GRAMD1C MCF2 ARHGAP1 MCF2L2 STARD3 OSBPL8 PRUNE2 MCF2L STARD13 STARD10 NF1 ARHGAP8 STARD8 PITPNA PLEKHA8 STARD6 TTPA CPTP SESTD1 CLVS1 BNIP2 OSBPL5 VPS13C GM2A STARD7 ACOT12 LY86 OSBP2 OSBPL2 STARD5 ATCAY OSBPL9 GRAMD1B ESYT3 TTPAL NPC2 ESYT2 STOML1 ESYT1 SEC14L2 OSBPL11 LY96 NPC1 PCTP ACOT11 SEC14L5 GRAMD1A STAR CLVS2 STARD4 BNIPL SEC14L3 NPC1L1 DLC1 SEC14L4 KALRN TRIO PITPNM1 PDZD8 GLTPD2 STARD9 VPS13B SCP2 VPS13D
